Paper: PMC11793774 (part 17 of 25)
Gene lists read by software from the paper's tables and supplementary files (Rummagene). Names were converted to human gene symbols, whatever the organism studied; row order is not kept.

Column: ppat.1012456.s012.xlsx-cDC1-Unnamed_0
Genes (2113): DHX29, NT5M, GGA2, SMIM15, EMC7, RNF144B, KLF2, CMC1, ZMIZ1, AHI1, GET3, THRAP3, RDH5, GAS7, TBC1D10B, NBN, HIKESHI, NAA38, MRPL34, COMMD6, APLP2, DNAJC3, CYCS, DNASE1L1, CD37, ATP5PF, GLIPR2, SPR, EEF1A1, TRAF4, YWHAG, DDX17, DPH6, KIFC1, ACTB, ASB8, CEBPG, ADIPOR1, PARVG, ARHGEF7, WDR45, TAF1B, CEBPD, DHX8, CAPZB, COXFA4, LIPA, TMEM165, VPS4A, PSIP1, PHF20L1, GNA13, UQCRC2, DPM2, NDUFB9, RNF114, MS4A1, PDE4A, COPS2, SAP30, CANX, TMPO, TMEM127, WDR74, SLC25A44, SMARCA5, MKKS, DNAI2, ATP23, ACTN1, AP3B1, PRMT9, MAPRE2, PHIP, SNX2, NUCLEOLIN, ELMO1, CPPED1, RCOR3, HP1BP3, NAMPT, VPS51, GMPR2, YBX3, UBE2E2, RSU1, RGS14, PPP1R15A, LYAR, INSIG1, RABGEF1, ALKBH5, RPS16, CD44, ALOX5AP, TUBB, SYNRG, PDK4, GZF1, H2BC12, DUSP1, MYD88, MXD4, SRSF10, HNRNPR, TCF25, RNF19A, ECE1, ECHDC1, RGS18, NUDC, LAMTOR5, LARP1B, VPS28, FOSB, HNRNPH1, RBM47, BORCS7, GLG1, UBL5, MRPS14, MANBA, CD14, LRCH4, SERPINB1, COP1, CALCOCO2, XYLT1, SLAMF7, CLINT1, ARAF, PPP1R14A, FTL, BLOC1S2, CTBP2, MTA2, COX8A, SPPL3, ZNF528, ERLEC1, CDK5RAP3, ARID5A, NBEAL1, JUNB, PSMD4, RAB24, PSMB10, HLX, ENO1, MPZL1, MORF4L1, RNASEH2B, CAPRIN1, LMBRD1, ATP2A2, BCL2A1, KAT6A, RHOB, SF3B6, HSD17B4, KARS1, CD52, DBI, HMOX2, SLC66A3, ITGB1, RPE, MPHOSPH8, ATP6AP1, CSNK1A1, ARHGAP25, KRR1, EHD1, NPC2, ARHGEF6, STK17B, SMNDC1, SGK1, NARF, PLP2, NIBAN1, CLASRP, SNRPA, CNN2, MAP3K20, SYF2, CCDC50, RSBN1L, EMILIN2, CYC1, PNPLA8, TMED5, TEP1, DHRS1, CAAP1, ENGASE, SDCBP, EBAG9, SUPT20H, BID, CCT3, RBM25, GRHPR, MAZ, PNISR, ZNF689, TNIP1, UBE2S, MAPK1, SDHA, MAPK1IP1L, ARL5B, PITHD1, YWHAH, IK, ZNF800, RPS4Y1, ADAM28, BEX4, G0S2, RPL4, MRPL15, PPM1M, SLC25A10, RASGEF1B, MRPL20, HNRNPA0, BCL2L13, EIF3K, TIPE2, RGS19, BMP2K, TIFAB, CD300LG, FAAP20, TBC1D1, ARPC3, CFP, PUM3, DHX9, NAE1, HAGH, BUD13, CDS2, INPPL1, D2HGDH, RER1, POLR3GL, ZNF451, CBFA2T3, RAB6A, TPM3, ROS1, CD8A, RNF187, RAB2A, HSPH1, NCOA4, SNX29, ARHGDIA, RPL6, SSR2, EMG1, PDP1, SEPTIN9, PLD3, TMEM35B, RAP1B, AATF, DYNC1H1, DNAJA2, JUN, SEC11A, LENG8, RALA, XCR1, PNN, ETS2, EDEM1, CBL, SDHAF2, BMPR2, ADIRF, S100A9, MGAT2, PARP6, UBE2B, FSCN1, NDUFV3, BST2, HNRNPAB, HSBP1, MEF2C, WDFY1, SNX18, JMJD1C, PSMA4, MBNL2, SEC61B, UQCRB, NCF2, PRPF19, TLE2, NDUFA2, RAB27A, GNG5, MEPCE, HDAC3, RBM39, DDIT3, NFAT5, GUCY1A1, EIF5, ZMIZ2, YIPF3, BUB3, CHCHD2, NSUN2, PSMC1, CTNND1, SFSWAP, SAMD4B, EXOC5, FMC1-LUC7L2, SMARCD2, CD80, SP140, LMBR1, TAGAP, CBR1, GNAI3, VPS72, FBXO34, VDAC1, TRIM72, UBA3, PSMC2, SELENOK, EIF4E2, IPO5, SLC16A3, AIF1, CD63, MRPL38, OXSR1, DDX39A, ACIN1, SLC25A28, REEP5, RNF145, UBB, USP48, VASP, STAU1, PLEKHF2, ARL8B, TSN, OTUD1, IL13RA1, MARCKSL1, ACAD10, MBD2, FAM241A, RMDN1, DRG1, PTPN1, MRPS21, UTP18, RNF213, COPB1, EIF1AX, ADGRG6, CUL4A, GNAL, ATRAID, SOD2, NHP2, FBXO7, CCAR1, SPATS2L, SLC3A2, MPPE1, ZNF581, SELENOF, SLK, TSPAN3, HMGB2, CDC42SE2, NDUFB11, MAGT1, SAT1, S100A2, PSMB1, PDHB, INTS5, EIF4H, PYURF, HDAC9, CD46, JAML, CHKB, RELL1, ITGAX, TM9SF1, SYNJ1, FBXO10, DCAF5, NIPSNAP3B, ATF6, MAF1, CCNL1, TMED3, ZDHHC12, SSBP3, OSBPL11, SOD1, SLC39A10, PKN1, PPP2R5A, CNP, MDH1, UBE2I, DYNC1LI1, LAPTM5, SLC35H1, TIPRL, GLIPR1L2, UQCRQ, GPN3, GAR1, MT-ND6, CDK19, LARP4B, VPS29, MSL1, STXBP6, ASH1L, ARHGAP15, PPP1R11, RPS6KA4, ATF7IP, DCTPP1, RNF113A, TRIM38, MT-ND3, NFYC, COMMD8, OGA, DDX3Y, FH, SH3BP2, ARHGDIB, PPHLN1, AHCY, ARHGAP17, TRAF3, DHPS, PSMB9, IER3, LSM10, CDIPT, TET2, IFFO2, CHST12, IGFBP6, SFPQ, SFTPB, HNRNPLL, GADD45A, ABHD17A, DDX54, TPP2, CPSF6, AP3S1, FGR, GINM1, GET4, NT5C, SMC1A, ACSS2, PPP2R5E, TANK, RNF38, TIMMDC1, SNRNP40, FAM53B, NR4A2, CYFIP1, CLDND1, FOS, EGR1, SRM, PPP1CB, THEMIS2, VCL, GRB2, ZCCHC7, NSFL1C, BAZ1A, DHX36, EIF4G1, NT5C3A, RAB7A, LTA4H, RNF115, FAM204A, POLL, POU2F2, FAM89B, EPAS1, BAG3, GSTK1, TM6SF1, EIF2S1, PRPF31, ABI3, RAB31, RABEP1, ACE, FAM110A, TMEM258, NRIP1, YTHDC1, BOLA2B, YJEFN3, KLF16, TNNC1, PRKCB, PSMG3, LZIC, ATF4, MARCHF2, FBXL5, CEP85L, RERE, BACH1, SNRPG, SLC39A11, CD320, VRK2, DIPK2A, AK2, XRCC6, CALCRL, DYNLRB1, DCXR, IL2RG, SRSF4, ARHGAP9, COPRS, NEK9, PTEN, ARHGAP32, NOSIP, TMEM70, DNPEP, ERCC1, BIRC3, TKT, DPYSL2, COMT, CD79A, ABI2, OST4, MGST3, ITGB1BP1, PDAP1, ARFGAP3, SMARCE1, YIF1A, NDUFC2, ACSL4, IL1R1, LEPROTL1, DAP, CHCHD10, HIP1, STMN1, RPS15, SRP14, PAK1, CHCHD7, ZXDC, FOSL2, RAMP2, DENND10, RO60, USF1, GNL3L, EIF3J, RASL11A, SUB1, IFNAR2, PLEKHA2, CNOT6L, BCCIP, PELI1, MRPL21, PHF3, ACTG1, RELB, SLC41A1, MAD2L2, PXMP4, TNPO1, TNRC6B, TSC22D3, STAR, UVRAG, ADAP1, UBXN7, MCL1, MBD3, EAPP, ACTR3, CCT2, ZSWIM6, COA1, TUBA1C, MED27, AKIRIN2, RAD23B, PDRG1, SH3KBP1, RPS7, FCMR, SERBP1, PIK3R5, TMEM106C, HNRNPA2B1, ARID4A, YAF2, RPS17, BRAF, UNC119, DDX39B, TMEM131L, CREB5, PNPT1, INF2, ANKRD9, MEF2A, NDUFA12, LIMS1, ATP1B3, SNRPD2, BUD31, RTRAF, TNKS2, PLGRKT, EPB41L2, KLF6, GADD45B, S100A10, RPL31, YWHAB, MAP4K4, UBE4A, FNBP1L, SASH3, IMMP2L, RAB8B, TAX1BP3, WSB1, PIN1, DDA1, DGUOK, NUP98, DNAJB14, MEFV, CLCN3, WDR46, SUN2, ZNF106, PPM1J, PLAAT4, STX12, S100A8, DPH1, PPP2R2D, TTC1, UBE2L6, SNAPIN, SETD5, TTYH2, CCNI, TGOLN2, ZNF217, WASHC4, MED30, MZT2B, GMPR, ARL6IP5, PTPRCAP, FUCA1, EVI5, SULF2, COPG1, UBXN4, TAF9, RPS19BP1, CRNKL1, DARS1, GNA15, CCDC47, DYNLT1, DDX5, SUMO3, TRMT1L, CKS2, PTPRC, ICE1, TM9SF2, ITGA5, TMUB1, CNBP, RPS3A, CUL5, PAFAH1B3, ACTR10, MMP25, ZNF511, TP53BP2, PSMD1, EXOC6, ADH5, FAM111A, MRPL51, CCNG1, DUSP11, CDK4, BCAP31, NLRP3, PSMA1, SPTSSA, TP53I13, MPND, CSF2RB, SHKBP1, RACK1, NPM1, APH1B, VAC14, CTCF, CCDC6, TRAPPC5, MT-ND5, MYO1G, TMOD3, SUGP1, PIK3AP1, IER5L, USP4, KIAA0232, EIF3G, ECHS1, MAP4K1, ARRDC2, ASPSCR1, EWSR1, VPS35, NCKAP5, TIMP3, NUDT22, TAOK3, PSENEN, ISG15, ARHGAP30, THBD, LRRC41, TRERF1, CARD11, BTF3L4, MAT2B, NDUFA8, TAPBP, FAH, MED4, LETMD1, IDH1, NCK1, DCPS, ARRB1, TRAFD1, N4BP2, SYN2, EMC3, TPD52, RPL36AL, UNC13D, CNOT10, NEMF, MTIF3, PIN4, SLBP, LGALS3BP, PPP1R16B, MCU, KRCC1, SEPTIN11, CIBAR1, MTCH1, STXBP3, ETV3, GTF3C6, PPT1, ANKH, TSPO, FAM133B, HMGA1, ARID1A, ADI1, SVIP, APOBEC3A, SNX3, LAMP2, PTP4A2, AAMDC, DPH2, ZFP36, MORF4L2, CD9, SHOC2, COPA, PECAM1, ARF1, LYST, MGST2, POLR2G, PCBD1, RPL3, SEPTIN6, SIPA1L3, USP10, GLRX2, SMIM14, SLC35A2, DDX42, ZBTB46, ITGA1, CNOT2, SFT2D1, IL18BP, MAP2K6, KIAA0930, TPT1, FIS1, CD86, NRBP1, ANXA2, RUNX1, IL1R2, MKNK2, DENND1C, MADD, AKR7A2, RPS6KA5, STK10, UFC1, RPS4X, SIPA1, CEP350, DENND4A, ITGB2, ODC1, MIDN, GPBP1, CTR9, MT-CO2, AREG, TRAPPC9, GDAP2, PTGES3, PSTPIP1, RSRC1, APEH, PNPLA6, PARK7, MAP2K1, RPL27A, SPN, PLCB2, ADORA2B, BTLA, FKBP3, MT-ATP8, CCDC107, PDE4B, TRA2B, SNRPA1, BCL2L11, SNRNP27, CMTM3, CISD2, CRTC2, CHD3, NOL7, SMARCC2, PSMD14, SEC61G, GPSM3, SNX5, GNPNAT1, FARP2, KLF4, SH3GL1, CFD, CORO1B, ADAM15, ATP2B1, PPP1CC, CCT6A, HNRNPF, ARID4B, CSE1L, DTX3L, ATP6V1A, CBLB, ATP6V1C1, EIF2S2, ATP5F1D, SRPK2, HVCN1, SPNS3, OSER1, PPP2CB, RASSF5, NDUFS4, SPIDR, ATP6V0D1, REPIN1, NCF1, ERP44, TTC17, DCP1A, SF3A3, CEP19, ARPC2, MRPS33, NFATC2, CYTH4, AIDA, OAS2, MRPL57, RALBP1, CAPZA2, MBP, PRKD2, LTB, PSMB7, AAMP, FUOM, MOSPD2, SOAT1, PDIA4, GABARAPL1, IFI27, RGS1, MS4A7, SLC61A1, KLF3, SPTLC2, MIMS2, AP2S1, GMPS, TM2D2, TBC1D8, SMC3, EGLN3, SUCLG1, NDUFB7, HSP90AA1, PLXND1, JUND, TMSB10, IREB2, RPL10A, NFKBIB, P2RY14, PEBP1, ATG16L2, CHD4, ELK3, MT-ND2, SPECC1L, KMT2E, RPS6, ADGRE5, CRYBG1, CCND3, PHLDA1, CGAS, FAM107B, TFEB, ACADVL, RTCB, DNM2, TCF12, SPTAN1, MIEN1, SARS1, TMBIM6, RUVBL1, NOL8, ARPC5L, STX10, AMZ2, CSK, CLK4, STAT1, RPL13, PLCG2, IFNGR2, ANXA4, SSRP1, OSTF1, RFK, NR1H2, KANSL1L, R3HDM2, MICAL1, UBLCP1, NAPA, USP36, EPN1, MRPL41, TMEM59L, GPR65, FBXO9, IKBIP, ARRB2, RPS18, NCKAP1L, IGFBP7, CYBRD1, AIM2, MYADM, RAD21, ST8SIA4, SQSTM1, LSP1, MT-CO1, AKR1A1, BANK1, NUDCD1, PAN3, RRP1B, PMAIP1, STING1, SMU1, DSTN, RPL26, PSMC5, MRPS23, EZR, ZNF506, TREX1, ATXN7, AP2A1, SRRM2, TRAM1, TRIM4, RAP2B, LMO4, NUDT8, TSPAN33, FGFR1OP2, APOBEC3D, TRIO, NR4A1, CLEC9A, MRPL40, MYCBP2, FCGR2B, UBTF, HEATR6, TMEM50A, GNAQ, TARS1, IMPDH1, SMARCD1, APOL2, DEF6, FUCA2, NIN, ASL, MICB, GSAP, TRIM5, FCHO2, TIMP1, PHC2, SERPINB9, MAGEH1, IDH3G, BANP, MEA1, ITM2B, TAF3, ZSCAN18, PLXNC1, OLA1, H2AC6, BAG6, CPNE3, IDO1, MICAL2, SLC11A1, COX6C, TMEM107, TRIM28, PPP4R2, NFKBIE, DIRAS2, TRMT6, CARM1, PRPF38A, ZNF7, FNDC3B, FEZ2, CASP3, GLUL, IQGAP1, USP12, IRF1, P2RX4, GPATCH8, ATG5, C1QC, TMEM167A, DBN1, VPS41, COMMD2, APP, CST3, CCDC85B, TPM2, COMMD3, DUSP5, FAM174C, RFXANK, FARS2, SNAP23, NOLC1, PSME1, NDUFAF4, PTTG1IP, TSC22D2, RNF103, BDP1, RPS4Y2, CELF1, TMEM205, CS, GSTM4, WASHC3, ACBD3, ZFAND5, CKAP5, BABAM1, RFC1, TRAPPC4, SKIC2, RARA, CHD1, RPS6KA3, SUPT5H, HOPX, ATG3, SLC38A1, CSDE1, RGS10, OARD1, POLR2F, SNRPD1, OS9, MOB4, BNIP3L, AP2M1, HIGD2A, P2RY10, UQCC2, MTREX, C1QBP, HNRNPDL, BUD23, UBE2N, CFAP298, RNASE4, TFB1M, ZFAND6, PPP4R3A, CNOT1, STRADA, ZC3H10, AZIN1, CSTB, ARMC10, PRPS2, UNC93B1, ATP5MC3, H1-3, TOMM70, SOX4, RRAGA, COA5, ARFRP1, PHB2, DOCK8, TMEM248, SPCS2, BTBD3, DUSP2, LDHA, PM20D2, LRRC59, SLX1A, CRIP1, SH3GLB1, TMEM106B, PHPT1, WWP2, BFAR, ACO2, TBC1D9B, RAB11FIP1, COTL1, ZFP36L1, UROD, PLBD1, DCAF6, BCAT2, ZNF609, CDV3, SDHAF4, GCLC, CLTC, RAB7B, PRPF4, ANKRD12, PTPN12, TFDP2, RTL8B, SLC39A13, STX17, RAPGEF1, GPX1, SLC11A2, RBL2, COXFA4L3, F11R, IRF5, MAT2A, PSMB8, DNTTIP2, CD38, DCTN3, ARF4, N4BP1, SRP9, SCAF4, ATP13A1, LSM2, RNF220, APOC1, YME1L1, RTN3, IFI16, PPIA, FCER1G, TUT7, SYNCRIP, LMAN2, NPTN, CDK2AP2, STAT6, EIF3H, G3BP1, IAH1, RUFY1, ANKRD46, ACER3, EIF5B, RSL1D1, CYP2S1, CAMTA1, YDJC, GRHL1, ESYT2, ISG20, VAT1, RNF149, MTHFD2L, CYB561A3, RPS27L, TLNRD1, KDM3B, LAGE3, SEC24D, DDIT4, ENY2, ITPRID2, ZMAT2, COPZ1, CUL7, PLEKHO2, SYTL3, FAM120A, WDFY3, ATP6V1D, ZNF638, NDUFS6, CFDP1, GNL1, VPS13C, EIF4EBP3, EPS15, ZMYM4, RB1, MCTS1, MRPL14, LPAR5, SARAF, OFD1, RBM23, SBDS, PPP1R18, GPBP1L1, AUP1, RBBP4, IBTK, CD72, TNIP2, MT-CYB, HNRNPH3, PPIH, CRYL1, C1D, VSIG8, UCP2, DNAJB6, H2AZ2, TSEN54, TAF12, SH3BGRL, TMEM208, BRK1, MT2A, UBP1, KPNA2, WHR1, FMNL1, COPS4, PLEKHJ1, IQGAP2, CLEC16A, MLEC, PARP14, VPS36, ATOX1, KLHL6, NDC1, SYMPK, TDG, AP1M1, KYNU, TGFBR2, PCMT1, NINJ2, DRAP1, INO80E, IFT25, RMDN3, JAG2, RBX1, DHX30, PAF1, KCMF1, GLMP, ZNF207, SCAMP2, RNF181, PDIA6, GMIP, RPA3, DNAJB1, CD74, XRN1, TM9SF3, VPS26C, PPP1R35, PTBP1, TIA1, APBB1IP, CAND1, USP3, SMAD2, PLCB3, LRIF1, NHERF2, PER1, ETFA, GNG7, PAIP2, GAB2, IGBP1, PYCR2, RECQL, KLHL18, HADH, CNTRL, ACTR1A, TMEM9B, LRMDA, GOLGB1, MICOS13, PRSS55, EIF4G2, GALNS, NUP210, ATXN2, NUP205, IRF7, PSMB4, SLC29A1, MRPS7, FOXRED1, SSR3, IMP4, MTMR3, CREG1, MRPL32, NSL1, PREX1, TMEM179B, SOCS3, CALCOCO1, SRI, SH2B3, PMVK, SCP2, ATF3, SNRNP48, PPM1G, ATP1B1, SURF1, DAP3, TNKS, RUNX3, LYSMD3, GTF2F2, GNPAT, MPDU1, DDX3X, UBTD1, FAM135A, SEPTIN2, RC3H1, DEK, NUCB1, GPR137B, SPINT2, SRSF9, B4GALT1, H1-4, NAA20, HEXIM1, STK24, EEIG2, LRPAP1, GRK2, ATP5MG, PARP1, CEPT1, RRAGC, DDT, DYRK1A, IFI30, PRKCSH, SUCO, PNO1, SELL, SH3BP1, RANBP1, CTTNBP2NL, TENT5C, PLPP1, EDEM2, LRRFIP2, CAMP, WDR83OS, CBX1, VIM, L3MBTL3, CDC27, SORD, XPC, KMT5A, RNF130, MPP1, IRF3, DTD1, LDLRAD4, DSE, IL1B, PCYT1A, WIPI2, RAMP1, TIMM8B, HSPB1, STX4, TESK2, GRSF1, WDR33, CPNE5, CD4, AHNAK, DGKZ, FBL, MICU2, MALT1, KAT2B, DCAF1, B9D2, PPFIA1, CSNK1G3, MANF, ACOT8, NDUFS3, UCHL5, FNIP2, RIN3, CASP12, OGFR, ARL2BP, TRAK1, MRPL33, VCP, RAB21, NOA1, MATR3, ASCC3, TUBB6, IFI6, ATP7A, STAG2, TGS1, RAB30, PFDN6, BRD2, CHMP5, ECSIT, PSMA7, TBC1D25, RBM17, PUF60, BCL7B, HTRA2, PDLIM7, UCHL3, ZFTRAF1, EEF1G, PCMTD1, KRAS, PIH1D1, TPRG1L, PPP1R10, DCK, NDFIP1, MAP1LC3A, ZNF292, LIMD2, PLXNB2, TPRKB, MRPL23, FBXW5, FBRSL1, CELA2B, HPGD, LIMCH1, HAVCR2, M6PR, SNRPC, MRPS15, WDFY4, SAP18, ST13, KCNK6, NARS1, PLCL2, OPN3, AKR1B1, UBAC1, CD2BP2, UBA1, CTSD, SLC9A9, LMNA, LSM4, PGK1, STRAP, APIP, ELOVL5, RPS9, SERP1, COPS6, CSRNP1, CYP27A1, PTMS, PIK3C3, FES, HSPD1, PHB1, MT-ND4, CD79B, NDUFB10, UBE3C, STMP1, ANXA11, RAP2A, KPNA4, THADA, NOTCH2, WBP2, SCARB1, AARS1, PDCD5, PAK2, MDH2, SEC16A, SAMTOR, PTRHD1, COG5, GORASP2, MAST3, PIEZO1, CTSC, SND1, YTHDC2, MTSS1, DNASE1L3, PKIB, SYK, SNX17, RAB4A, CNOT8, YTHDF2, CSNK1D, CASP8, TPGS1, TSPAN31, DYNC1LI2, RAB12, ID2, MRPL37, PRDX1, FNDC3A, RAC2, PPP3CC, RRBP1, PXK, PLEC, GPBAR1, CD164, FBXO27, PDZD11, HINT1, NFKBID, MAP2K3, GPR157, CCDC9, HNRNPC, NABP1, NDEL1, MIDEAS, SENP2, MFSD12, LGMN, BTK, RAB22A, NUB1, HARS1, CEP128, FBRS, SNF8, CTSZ, SMG7, RBM22, DIP2B, ESYT1, TCIRG1, ETV6, SLA, PRCP, PSAP, LUZP1, HIPK3, UXT, RIPK2, ZC3H13, KLHL23, CCNH, FKBP1B, ALCAM, NAGK, UBE2G2, CDKN1A, NT5C2, GATM, NECAP2, IPCEF1, ZBTB7B, CDKN2D, FUBP1, HADHB, S100A4, SPMIP1, ORAI1, TMEM134, RAB11A, NEDD9, TAMALIN, MORC3, SLC2A3, MRPS35, TADA3, PZP, NOAZFP, ZDHHC14, SS18, CASP7, COMMD9, IRF9, AASDH, HTT, PCF11, FRY, NCOA3, PPIB, CYLD, PFKFB3, FHL3, CD40, STUB1, CHCHD1, MRPS11, ATP5IF1, RNF141, RNF6, CPVL, REL, CXCR3, GPX4, JAZF1, PPIG, LYPLA2, ZNF524, NRM, CIITA, COX17, YPEL3, PGAP6, AKAP9, TATDN3, COX7C, COPB2, IFI35, CHORDC1, TRIM44, CGGBP1, COMMD4, RMND5A, ADD1, SELENOT, DLGAP4, PRRC2A, SEPTIN8, SFTPC, RGCC, MT-CO3, PIK3CB, ANAPC11, PLAC8, PAFAH1B1, AMD1, STX11, NAA10, ARHGAP24, MAP3K8, XRCC5, HNRNPL, MEX3D, GPR183, METRNL, SKIL, CDC123, SP100, PHF11, SLC8B1, UBE2E1, UPF2, RPL38, RILPL2, NAP1L1, INKA1, ANP32E, TOP1, PLEKHB2, DENND1A, FYN, MTHFS, ATXN7L3B, SELENOH, CEP85, GATD3, TMEM65, AP5M1, ZHX2, TRIB1, ANAPC13, TMEM176B, METAP2, UBE2F, FLOT1, SLC25A26, ARL2, C1QB, ISCA1, ZNF366, CHD8, SRP72, RRP7A, MEAF6, RCSD1, FKBP4, AGPAT4, SEC62, KIF16B, ARL14EP, FBXO25, GM2A, PSME2, MEGF9, SDF4, HSPA4, SAMD9L, TAF10, SIN3A, SEC11C, CXCL16, FGD6, SF3B3, RNF10, UBE2L3, BCL11A, DECR2, ZNF614, TRIM11, LRRC25, BHLHE40, UBAP2L, PFKL, HDLBP, CARD9, KIAA1191, ARHGEF2, TMEM14A, ERGIC1, OGFRL1, MRPL4, RBPMS, RALGPS2, DNAJB9, SLC25A3, OPA3, MRPL13, LDHB, TMEM128, RTF1, NOL11, KMT2C, RASA2, FKBP15, TMEM242, GUK1, MRPL52, CUTA, CIAO2A, SUMO1, RAF1, PRR14, PIM3, YEATS2, PSMD13, MTHFD2, EIF1AY, PDS5A, MRPL43, HIBADH, LONRF3, PRDX6, GABARAPL2, RBM8A, DENND1B, BRIX1, CABIN1, TLN1, RRM2B, LAP3, CPSF3, SLAMF8, SLIRP, CD47, GCSAM, SRP54, CYBA, PPDPF, CCT5, PPIL1, RSL24D1, CD2, CNPY3, ZNF514, CTBS, AP1S2, ATRX, CXCR4, CALM3, ATP6AP2, CALR, PPP2R1A, CD83, FERMT3, PAXX, STAC3, SFTPA1, LARP4, AGTPBP1, TBC1D22A, LAMTOR1, PDLIM5, CARS1, GGA3, ANP32A, RBM14, KDELR2, SPCS1, UBE2K, MRPL3, NT5DC1, PURA, RPSA, CWC15, TRAP1, BLTP3B, OTULINL, MT-ND4L, ARIH2, MVP, GOLPH3, IMMT, RNASEH2C, IDH2, TTC39C, CAPN2, CKLF, NDRG1, CCT4, PRNP, SNN, BIN1, CLNK, JOSD2, KDM4B, MRPS34, PGM2, CARD19, CMIP, TSNAX, PGAP1, VIPR1, NCOR1, PSMA2, RPL23, POLE4, RPN1, GRN, EXT2, EIF2AK4, NOP58, SNRPB, ATP5F1E, RGS2, MTCH2, ELAVL1, NXPE3, MRPL17, RNF13, SPTBN1, DCP2, WWC2, SPG21, LFNG, URM1, RTL8C, ANKRD17, AQP3, VEZF1, PIP4K2A, PTPRJ, LYN, FBXO6, JPT1, BIN2, CDK16, TARDBP, NAAA, AASDHPPT, URGCP, CYRIA, SESN3, YPEL2, CD58, LSM8, BICD2, ARL8A, KDM1A, ANTXR2, DAAM1, MXI1, RBBP7, COX7A2, EPSTI1, UBE2W, AGER, ZNHIT1, KLF10, S100A6, UFM1, XBP1, ARHGAP26, BCLAF1, ABI1, ATP6V1G1, GDE1, GAPVD1, HIF1A, ALKBH7, HMGN3, CCT8, RAB18, INPP4A, CUX2, DNMT1, AOPEP, SNX9, RABGAP1L, HDGF, NIT2, SHTN1, PUM1, SPAG9, DRG2, PTAR1, CASS4, CTPS1, PTPN11, KRIT1, PPP6R1, DGKA, EMP3, SEC13, RPL37A, CORO1A, PLEK, AKIP1, NFIL3, EGLN2, IDH3A, GGNBP2, KHDRBS1, TRIM27, UTRN, SIKE1, NDUFB4, PSMA6, TBC1D24, SHISA5, EIF2AK3, LGALS3, STK25, HCK, SLC39A9, COPG2, SDE2, TNFSF12, HAX1, YLPM1, INPP5F, NME3, PNRC2, CAB39, DNM1L, TYROBP, NR4A3, CEBPB, ARFGAP2, CAPG, SEC63, GBP3, NISCH, GSN, NFE2L2

Column: ppat.1012456.s012.xlsx-cDC2-Unnamed_0
Genes (773): HSPH1, ARHGAP32, MYH9, TENT5C, MRPL41, MN1, BATF3, OSGEP, SAMTOR, PSMA3, SQSTM1, IFI16, PITPNA, LXN, TACC1, ZNF44, DBI, NFIL3, EGR1, PDIA3, PARVG, PLEKHM2, TPM4, P2RX4, HCK, COX17, SLAMF8, GRK3, RIBC2, PLA2G7, PPP1R15A, CAB39, PSPC1, PLIN2, RPL13, KIFC1, MVP, NDUFB3, NRIP1, ITGAX, SLC11A1, CD44, MBNL1, SYN2, CASP12, FMNL1, IDH1, HSP90AA1, NABP1, SHTN1, ARL5B, CEPT1, CLDN1, SIK3, MRPL42, AOPEP, NDUFB2, CCR2, HMGN3, WNT5A, PPP1R10, SFTPA1, CFL1, ATP2A2, BAIAP2, PDE4A, GNG7, NAGA, PSMB6, RPSA, IL1B, MANBA, ETV3, ACTR10, CEBPB, NDUFA12, ARHGAP17, ID2, TNFRSF1B, ADAR, UBE2I, PREX1, SGK1, LDHA, EZH2, MOB4, BST2, RAPGEF1, UBE2S, SMN1, MIF, BPTF, MAP4K4, FYN, GADD45A, FOSB, PIBF1, PDGFRA, UTY, RNASE1, DENND3, CHCHD2, CMTM6, IRF8, DHX58, PMAIP1, RPS4Y2, PSMA2, PFKFB3, CAPG, ITGA4, PLBD1, ZFC3H1, MID1IP1, SH3BP2, TLR2, RARRES1, HSPD1, S100A4, CCL4L1, MRPL20, RPS18, CD38, H2AZ1, FCN1, CCDC186, EEF2, SRP9, MAGI3, PIM3, NEDD9, ARF5, GPR137B, CYP2S1, ACTR3, CREM, ARHGEF7, VCL, CHD9, CAP1, TTC1, ZYX, F13A1, ACTB, SRSF5, POGZ, ADAM19, CIAO2A, MIDN, PIK3CG, PDE3B, TLR10, SLC11A2, FIG4, ZC3H7A, RGCC, RUNX2, POLR1F, HAVCR2, FNBP1, SERBP1, PSME2, FCRL6, PSMB10, DNASE1L3, C10orf143, SEC61B, MYOM1, CD69, TMEM131L, FAM107B, GPBP1L1, OSBPL11, RHBDD2, OAS2, SLC38A1, LAP3, HAX1, VMP1, PTX3, SDCBP, BCAP29, MTMR9, TP53I13, COMT, PRMT9, TAB2, SLC15A3, SLAMF7, MRC1, NDUFAF8, DNPEP, AQP3, PARP6, SH3KBP1, UBXN4, AMZ2, RAC2, CD63, DHRS9, H1-4, ATP5F1B, DOCK10, ABCB1, MYO1F, KDM6B, HRH2, TBC1D8, RGS18, TRIB1, PPP1R9B, VMA22, RIC1, VCAN, ENO1, RNASE6, ELL2, EIF3G, METTL21A, SEMA7A, CENPC, DUSP1, ARHGAP10, BTBD9, PDE4B, TICAM2, PSENEN, CD274, CST7, NFKBID, JUNB, SCLT1, MORF4L2, OSM, EPSTI1, MYLIP, GPX1, ID3, PTPRJ, OLFM1, ETS2, UBL3, DOCK4, CNIH4, PGK1, CRIP1, PKIB, CDKN1A, LYZ, ATP6V1B2, ATP5MJ, RGS2, LMAN2, NDEL1, BTG1, MT-ND6, RPS16, GTF2H5, CSRNP1, RAMP2, ADORA2B, LPIN2, PTGS2, MRPL52, RAB21, RPS4X, DSE, SYAP1, BHLHE40, GTF2B, GLDN, EAPP, FKBP2, ZFP36L1, NGLY1, ARHGAP22, JUND, SYNJ2BP, FDFT1, ADRB3, PPID, PSMB8, AGPAT1, FLI1, RBPMS, IFI27, ATF7IP, LTC4S, MAN1A1, PLEKHJ1, RABGEF1, AFF4, DENND1A, MZT2B, CD1A, SP110, ANTXR2, ATP13A3, CCNI, GZF1, GPALPP1, GCLC, NUDT8, FRMD4B, SLC7A7, ZNF268, SLC29A1, ZEB2, P4HA1, VPS35, LYAR, CD48, NFKBIA, EIF1AY, CTSL, B3GLCT, ALOX5AP, SCIMP, LAMTOR2, APOL6, PLXDC2, UGCG, SPAG9, METTL16, DNAJA1, GSPT1, IFI35, FNIP2, CSRP1, AKAP17A, BHLHE41, SSBP2, TIPE2, ATF1, SELPLG, CCT4, CISH, PPT1, STK38L, FAM241A, PSAP, TRIM5, GAB2, PDIA6, ZNF22, FOSL2, CIMAP1B, SNRPG, CXCL8, RETN, LSP1, RB1, UNC93B1, NAAA, CEBPZOS, NFKB1, BOLA2B, PLAAT4, IL13RA1, NFE2L2, OSTC, TGFBR1, ERGIC2, MGST3, AGO2, TUBB6, HPS3, DRAP1, GADD45B, PSTPIP2, SLCO4A1, XYLT1, IGFBP7, TAMALIN, BID, SELL, NR4A2, CUL1, MX1, NUFIP1, ALDH3A2, ST3GAL1, PSME1, TLR7, ENTPD1, NDUFV3, RIPK2, AHI1, MRPL10, CD86, ORAI1, COP1, ANKH, IL10, CKS2, PELI1, LY6D, BLNK, ABCA1, MBD3, GBE1, GBP7, CLEC5A, FIS1, DHX29, MCEMP1, TALDO1, SELENOH, ALOX5, TSC22D2, PAPSS2, CLEC2B, HDAC9, RNF187, VEGFA, AIF1, GPBAR1, NXPE3, NDUFS6, HIC1, SYTL3, POLR2G, LONRF3, MT-ATP6, SOD2, RIN2, NPC2, NEURL3, APOL2, ATXN10, PLCD4, APOE, PLAC8, CAMP, FLT3, ATP5F1E, KCNMB1, ATF3, TPT1, GIT2, CNPY3, SLC35E1, SFTPB, TNFAIP3, YIF1A, MAPRE2, TIMM8B, CAMK2G, BCKDK, IMP4, CLNK, DCK, GPCPD1, ITGB7, PLXNC1, MAML3, ARHGDIB, GNA13, CHCHD10, TAF9, ANKRD9, TAGLN2, DNAJB1, JAK2, STAT1, UBE2L3, AXL, SNX9, PEA15, CASP1, LITAF, ARHGAP18, ISG20, IDO1, PRSS12, SCAMP3, MT1X, SKIC3, GRINA, ZFAND3, PMPCB, SOCS3, MAFF, DENND4A, RALA, MAP3K8, SERP1, DNAJB6, SELENOK, SDC2, SRM, EGLN3, CHN2, CD320, ATP5PO, KYNU, RPS4Y1, PTP4A1, CYRIA, CSF1R, PLEKHO1, STK17B, FTO, NR4A1, AKIP1, PTGER4, TREM2, HSBP1, ADGRE5, CBX4, BZW2, TNFRSF1A, ETF1, C3AR1, DCPS, CACNB4, SUB1, ISG15, PTK2, GAB1, EMP3, AP3S2, CEP85, SERINC5, PRKACB, SAMD9L, CXCL16, TRPM7, SCN2A, PADI2, PTPRC, GPR65, PYCARD, AOAH, CDC37, CCNL1, IER3, MTSS1, IRF7, TNFSF13B, ABTB3, ARHGAP24, ESYT2, DDIT3, TMEM51, PLD4, QKI, ZC3H10, G0S2, PLEK2, YWHAH, EIF4G2, LYST, HIF1A, TMSB10, RTTN, RPN2, YBX3, KLF6, RAB7B, BMP6, IMMT, PAIP2, UBR1, CIAO1, GIMAP4, CYP27A1, IL1RN, RAP1A, EEF1A1, ETV6, AREG, METRNL, NSF, PRDM1, PSMA4, ARL5A, FCGR2B, KLF7, GLUL, HBEGF, SAMSN1, MRPS6, EGFL8, RABEP1, IL1RAP, TMX3, LGMN, RBM23, PRKCE, LAMTOR5, VDAC3, GSN, COX7C, AIM2, RNF213, ATP2B1, IRF9, ZC3HAV1, OTUD1, APOBEC3A, MESD, USO1, HIRA, FKBP1A, CD80, NAV1, IER5L, PLEK, MAN1A2, GPR183, PRKCA, NR4A3, IFNLR1, OLA1, ZNF331, CCDC50, LTB, PM20D2, VMO1, ATP6V1G1, ADCY3, CYTIP, OXSR1, PPP1R18, RHOH, PLEKHG2, LRP1, IL18BP, TNNI2, CSTA, VAMP5, HDAC2, UBE2L6, RAB24, DENND10, MX2, PSMB9, CSK, CLIC2, ATOX1, COXFA4, SWAP70, FNBP1L, GDI2, STYXL1, TIPARP, SFTPC, RHOA, CYC1, HSD17B4, TREM1, ALPK1, PLA2G2D, HNRNPK, DDX3X, TMEM176B, GNAO1, ANXA1, MRPS33, CCNH, MRPL21, GRAMD2B, GNA15, FBXO34, CD36, MACF1, BLOC1S2, MT-CYB, ISCA1, GBP3, PIK3R5, SASH3, SNX17, GZMB, EFHD2, SH3BP5, PARK7, CELA2B, SARAF, IL7R, PVRIG, FYB1, AURKAIP1, ABCA6, KDM7A, APEX1, IRF1, ZFAND5, ABR, GLRX, UPK3A, SOX4, SAFB, RASSF4, LPGAT1, MAP7D1, EVL, SRP14, RPL37A, FGR, COPZ1, ZFYVE16, IGFBP6, STAM2, UNC119, MARCKSL1, C1QB, SYNE3, CXCL10, IL1R2, PPIA, REEP5, CYBB, CD83, WDFY3, CD52, OGT, BANK1, BCL3, RPL6, PIP4P1, ALCAM, PPME1, PER1, ZFP36, ERH, UBE2E2, CD207, ABRACL, MT2A, ATP2A3, KCTD12, IFNGR1, EIF4A3, BTG2, MTHFD2, BCL2A1, RGS1, REL, LSM6, GSTK1, MAT2A, SLC2A3, UHMK1, TGFBR2, MMP19, CABIN1, UCP2, COXFA4L3, ATF4, MALT1, MRFAP1, BAG1, SERPINB1, GLS, ASAP1, JARID2, DCTN3, LGALS3, FBXO7, CSRP2, S100A2, LGALS3BP, RRAD, ERBIN, CDK2AP1, RHOB, IRF2BP2, PICALM, MCL1, SPI1, RUNX3

Column: ppat.1012456.s012.xlsx-Fibroblast-Unnamed_0
Genes (254): PDK4, PPP1R15A, CAV1, PDIA4, FOXO3, MYADM, MT-CO3, AGER, TSC22D3, SOD2, CHCHD10, ZC3H7A, ARID5B, EIF1AY, CEBPB, MT2A, SRSF5, TNFRSF12A, COL6A3, IGSF10, SEPTIN2, COL1A2, TIMP3, RPS20, COX4I2, KLF2, COLEC12, TMEM176B, MYL9, PSME2, THBD, S100A10, NDUFB3, GLUL, VLDLR, COL3A1, FADS3, LRRC66, FTH1, TAGLN, BCHE, TXNIP, ZFP36L2, TGFBR3, GMFG, MOCS2, YBX3, C11orf96, OSMR, OGN, MMP19, MAN1A1, PHEX, SRGAP1, ITPKC, LYZ, SFTPB, AKAP12, KLF10, ERRFI1, PAPSS2, HMGB1, RPN2, RPS4Y1, IGFBP6, SOCS3, TRIP10, GADD45B, SFTPC, RPS4X, ZBTB16, RPL15, HIPK1, NR4A1, ZC3H12A, LUM, TNFAIP2, SRRM2, ANGPTL4, IGFBP5, SERTAD1, RPS2, SOD3, TMEM43, ADORA2B, SAMTOR, CHIC2, MERTK, BNIP3, DNAJB1, STBD1, COX7A1, MT-ND4L, RGS16, ADGRB3, CITED2, FOSB, PSMB8, C1R, SPARC, SPRY1, TSC22D1, CCNL1, GPBAR1, MT-CO2, MDK, EEF1B2, STAT1, MT-ND4, MGST1, NXPE3, PSMB9, DDX17, KLF6, PDGFRA, TRIOBP, CHCHD2, CRISPLD2, EZR, HMCN1, COXFA4, WNT2, CD74, RPL6, RAMP3, ATP5F1E, B2M, SPARCL1, SVEP1, CERS2, CLU, ITGBL1, FAM111A, SFTPA1, ARHGDIB, MZT2B, RAPGEF5, ANOS1, CEBPD, HNRNPA1, UCHL1, MXRA8, MT-ND2, LSAMP, MT-CO1, ZFP36, BACH1, FHL1, WTAP, CDO1, SQSTM1, JUN, CTSB, JUNB, CACNA1C, LAPTM4B, COX6B1, CEP85, USE1, GPSM1, SMARCD2, CCN2, EGR1, SNRPG, PIM3, ZC3H10, DEPP1, BMP5, PDIA3, TNFSF10, GUCY1A2, MAFF, SRP14, SCN9A, RGCC, F2R, ACTA2, DCC, RBPMS, TMSB10, PRPF31, RYR2, CST3, CCN1, RARRES2, WSB1, TCF21, GTF2H5, IER3, LIFR, SRGN, IFI6, MICB, SERPINE1, FAT3, MT1X, ICAM1, NFKBIA, FKBP1A, COX6C, ITGA8, RPSA, CCDC3, MT-ATP6, CFAP58, NDUFB4, IL16, SAV1, RRAD, ADH1B, IGFBP7, PPP1R14A, SOX4, ATP5IF1, ADAMTS1, SEPTIN7, MYH10, GPX3, CDC42EP2, PXDNL, FOSL2, RPL28, CFD, CSRNP1, ACTB, DKK3, GSTM4, ECRG4, PCOLCE, MCL1, RPS24, NFKB1, PHPT1, GPX1, DLC1, BGN, COL1A1, RPL23A, TNS1, FKBP5, RPS4Y2, TUBA1A, NEDD9, HPGD, THBS1, TIMP1, MRFAP1, MT-ND3, CAMK2N1, AMOTL2, STAT3, APOE, MT-ATP8, FOS

Column: ppat.1012456.s012.xlsx-Fibromyocyte-Unnamed_0
Genes (731): RARG, UBL5, RANBP9, PTN, LUC7L3, PMPCB, COX4I1, PDGFA, POP7, MDH2, KGD4, BGN, RPS4Y1, PLSCR4, H1-0, MT-ND2, MIDN, RAB11A, MYL6, LONRF1, COCH, CCN2, PCGF5, B2M, ACTN2, SFT2D1, SLC8A1, RNF5, ALKAL1, CCN5, LAP3, RPL12, FAM162A, ENSA, NFATC2, TIMM17B, CKB, RCN2, CHST12, VMP1, MAN2A1, RPL6, ARF4, PM20D2, IGFBP6, ICAM3, HOXB7, PPP2R5B, CSPG4, UQCRQ, MYL9, TWF2, GLE1, BTG2, NKTR, TOR1AIP1, SAT1, RAMP1, TGFB1I1, ACO2, INKA1, DDIT3, NDUFA5, HADHB, PIK3R1, EFNB2, HBEGF, REL, JUN, FGF7, ITIH4, GALNT1, KDM4C, NFIL3, HSPB8, PTMS, FLYWCH2, TASOR2, PRELP, IFI27, GPX1, MOSPD3, RBM28, FLRT3, TSC22D2, ELMO1, SGMS2, SFPQ, KLF6, SLMAP, IRF1, PXK, CCDC3, PLEKHB1, MIPOL1, EIF2S2, IGFBP7, AMOTL2, PRPF31, GEM, RPL10, CEBPB, DST, DAP, MPST, CRTC3, DCN, TMEM200B, PPT1, VCAN, TEX30, OPHN1, WEE1, FOSL2, TNFRSF12A, TFPI, JUND, BCOR, MT-ATP8, DDX5, MRPS21, RPL22L1, NR2C1, NIPSNAP2, NPHP3, EIF3L, NFKB1, FBXL4, HNRNPU, SOD2, PFDN6, ASH2L, MRPL20, EMP3, CDC42, YBX3, BACH2, ADAMTSL4, PON2, ADD3, ZMAT5, NFKBIA, CES1, PDE7B, TOP1, CFL2, ISOC1, HSDL2, SERPINE1, RNPC3, ARHGEF25, PTPRG, SLC2A3, ERRFI1, EIF4A1, MINDY2, BST2, TSR2, MRPL35, DLG2, CCDC9, BZW1, ETS2, MRPS14, GCC2, PCDH7, ANKFY1, DAG1, THBD, DERPC, OLA1, SYN1, MT-CO1, NXN, TNFAIP3, MED30, RPS4Y2, PDCL, SYN2, MCAM, ZFAND3, CLDN5, HACD2, CH25H, ACTN4, ATP2A2, UBL7, PPP1R14A, TAF1D, MCL1, PPM1M, LAMTOR1, COX7C, POLR2C, CLIC4, MT-CO2, DNAJB4, NEGR1, ZBTB16, MMP23B, F3, TPM2, DNAJC17, SLC38A3, ITGBL1, CCN1, MGLL, GIGYF2, CPE, XBP1, MAP2K3, H1-3, CNN1, PPP2R2D, DCAF8, ZNF514, ADORA2B, N4BP1, COX7A1, CXCL3, TPI1, SRSF5, RNF11, ATXN7L1, PSMD3, SYT1, LMO4, CHRDL1, PYCR2, GGH, CDO1, HEXB, WFS1, ZNF44, PLTP, FCHO2, TRIB1, TIPARP, IVNS1ABP, EFNB1, CRYZ, SLC2A10, ASCC3, SOSTDC1, SCAMP1, IER3, ARL6IP5, GSN, GRK5, HOXB2, TMEM259, LITAF, PLPP1, ARHGAP42, FAM107B, LMO3, NDUFS7, RGCC, SQSTM1, SREBF2, IGFBP2, NPTN, RGS2, TPM1, YWHAH, STK38L, YEATS2, ITGAE, BIRC6, PRIMA1, MXRA8, TBCB, PCNP, NXPE3, PRKCE, RPL37A, RGS9, UBE2Q2, FCHSD2, TIMM8B, ELF1, ARID1A, CEBPD, NDUFAF3, MZT1, CEBPZOS, EIF5, GPX3, ANXA1, BMPR2, NKAP, RAB5B, SKIL, TSC22D3, ARID5B, LAYN, RHBDF1, ZFP36, CHN2, MYLK, TMTC2, FLNA, TSG101, ECI2, OXR1, ACTG2, ALDH1A1, LSM4, IFI16, CTSF, SYAP1, TPD52L2, PLXDC2, RSBN1, CHCHD10, VMA22, PLOD2, KLF4, TUBG1, OSBPL2, ELP3, ZNG1A, EPHA3, CSRNP1, PTBP2, MGMT, PPP1R10, NDRG1, LGALS3, LEMD3, PNPLA7, DDX3X, LRRC66, TRERF1, DDX1, PLSCR1, CNIH4, MGA, TCIM, MYH11, MRFAP1, VPS16, THBS2, CACNB2, BDNF, KDR, IMPA2, RPS13, ZC3H15, ZRANB2, NFIB, EMSY, SPARCL1, PMP22, YWHAG, CALR, RPS4X, MFAP5, EIF3J, TAF7, LUM, HSPA5, LMO7, BRI3, TRPC6, GJA1, SDHAF4, LMOD1, SOCS3, TOPORS, DDOST, ATF3, DES, RBPMS, CYP3A5, SLC4A7, PKP2, CNN3, ZC3H14, SYNM, RNASE1, LHFPL2, HSPA9, GADD45B, CREB5, STRADA, CALCRL, MRGPRF, FBXL3, METTL9, MAP3K20, MT-ATP6, FILIP1L, RPL28, DVL2, PSTPIP1, FOXJ3, MT-ND4L, FADS2, AP1M1, PPP2R1A, CLPP, NDUFB9, SRRM2, ACTN1, ANAPC10, SCARA3, NR4A3, TMEM100, PALLD, EIF2B1, SAMTOR, STYXL1, AHDC1, TICAM2, CAMSAP2, PZP, TGFBR1, ZC3H12A, EIF5B, SLC25A39, ROR2, ITPK1, ATP5IF1, SART3, TBX3, RAP1A, TES, CYB5A, MSRB3, RPL27A, HSPB7, CTSB, ATP5MG, AKAP6, EEF1A1, TMEM123, ADAMTS1, TBX5, SGK1, GATA5, AKT3, CCL2, TRIM72, USP9Y, TRIM22, RALA, HSD17B4, NDUFA2, PHLDA1, MT2A, ENO2, SAMD4A, RASL11A, SYTL2, IFT43, MAPRE2, NR4A2, SFRP4, SEM1, ASPSCR1, USE1, CD164, LMNA, FOS, RAD21, PCSK5, ZSWIM6, LOXL1, EOGT, CDC37L1, ETAA1, TNNC1, CERS5, NR4A1, NOL7, TMX3, PRIM2, PPFIBP1, ANO1, CSRP1, CNTFR, ACAA2, CLEC11A, MBD3, ADH1B, TPCN1, CD81, SNX3, MT1X, COL3A1, UBE2B, ABI3BP, PDE4D, SIL1, TPPP3, CFD, NES, MYC, GOLM1, PLEKHM3, HAGH, LBH, TMEM248, ATP5PO, CNTLN, MFSD1, MT-CO3, AHI1, RPL23A, ID4, RAB2A, UTY, NECTIN3, RPS20, UQCC2, CLU, SCX, BCCIP, STK40, CHCHD1, CDV3, HYCC1, TXNIP, SARS1, SMARCE1, TIMP1, PGM5, SELENBP1, CLIP3, TSPYL1, THYN1, MDH1, RP9, KLHDC8B, ADAMTS6, ELAVL1, ACTB, ATP5PD, ASPH, ITGA5, ECRG4, GADD45A, MGP, GRK2, NR1D1, RELB, CDKL5, COG5, BAG3, TUFM, ELL2, EIF3G, ATP5F1B, NME7, SPHKAP, ADAMTS8, KATNA1, S1PR3, TIMP3, DEK, SEC63, HACD4, LIG1, COXFA4, MAP3K11, BNC2, PIK3CA, WFDC1, CTNNA3, TRPC1, MICB, EGR1, UBE2E2, ANXA2, SNX13, TUBB2B, GLS, RGS16, PCDHB10, JUNB, FST, EPB41L2, NUCKS1, DUSP1, FAU, CRIP1, SYNGR2, IFRD1, IL6ST, IGF2, PPP2R2A, RPL15, PARD3, HSPB1, HNRNPAB, ASF1A, TAGLN, FIS1, MT-ND4, PFN1, VEGFB, CCNL1, CALD1, SPIDR, C2CD4B, DNAJC8, PPP1R15A, ZNF608, MED15, NOB1, FHL1, MRPL54, NDEL1, MACROD1, TMEM160, DENND2B, DPF2, GLO1, SLC40A1, CABCOCO1, BCHE, NET1, HSP90AA1, NUP54, MYCBP2, RPL8, KANSL1, VGLL3, PELI1, DAZAP1, FGFR1OP2, SERTAD1, PNMA1, PDZD11, ARHGEF1, RPS28, EIF6, EMILIN1, ELL, CPQ, ARID5A, ZFP36L1, PRDX2, PCF11, SPRY1, PPP2R5D, SIRT1, GUCD1, CDH13, S100A4, APOE, GULP1, CCDC93, RBM14, PRDX6, ETS1, MAFF, ACTA2, UTRN, NOX4, NEDD9, DSTN, GLTP, MASP1, ZNF503, PNKD, VPS45, AIP, CLN6, SLFN13, NAA60, TM9SF2, CDC42EP3, IFI6, RUSC1, THUMPD1, FHL3, CD44, CHIC2, MOB4, ABCC9, WDR74, GNB5, SLC38A2, DIPK2A, NDN, MT-ND3, ISM1, THBS1, H2AX, HOXB5, FOSB, LIMS2, AHNAK2, ATP5F1A, GTF2H5, PABPC1, ABCG2, USP36, RHOB, ATRX, CDKN1A, SLC25A1, UCHL1, BHLHE40, RCAN1, CITED2, DNAJA1, SARAF, HIKESHI, PTGDS, PIM3, SCN4B, NUFIP2, COL4A5, CRY1, CFH, RPS18, ITM2A, EIF2B3, GFRA1, GPNMB, IGSF8, CCNH, HPSE2, ANXA6, PSMA7, FAT3, PRNP, NDRG3
